Paper: PMC9763101
Source: Rummagene, which extracts columns of genes from supplementary tables. Genes are given as human symbols even where the study used another organism, and not in the table's order.

Column: 41380_2022_1768_MOESM2_ESM.xlsx-Supplementary_Table_5-Unnamed_1
Caption: coordination of REs, we systematically measured interindividual correlation between nearby chromatin peaks. We identified **1**  Supplementary tables
Genes (81): LRIG3, CHRM5, TBC1D2, FKBP5, POU3F1, NUTM2A, PSPH, GSTM1, EPHX2, STMN4, ROPN1B, WWC2, TSPAN11, CRYBG3, MICAL2, PDK4, ZNF714, THNSL2, THAP11, SDHA, GREM1, PIEZO2, FPGT, SLC28A2, RAB6C, FAM221A, NCAPH2, RRP7A, HFM1, HPR, FMO5, IGFBP7, NBPF15, PDXDC1, MRPL21, ROM1, TRPM1, OR2L13, KLF9, CDKN2A, PDCD1LG2, ZNF257, TMEM176B, CHD7, RIOX2, FTCD, RHD, GSTT1, NBPF14, NKAIN1, FAS, ZSCAN9, NBPF1, INIP, RNF180, PDPR, FRK, KIF5A, H3C6, ZDHHC11B, RASL12, TDRD10, ZNG1F, ZNF100, MCF2L, NOX4, KANSL1, ZNF727, USP17L2, HEY2, SLC25A48, LAMA2, XRRA1, CNTNAP3B, FCHSD2, SP140L, MXRA7, NECAB1, ADAMTS18, OR2L2, RASA4

Column: 41380_2022_1768_MOESM2_ESM.xlsx-Supplementary_Table_7-Unnamed_1
Caption: coordination of REs, we systematically measured interindividual correlation between nearby chromatin peaks. We identified **1**  Supplementary tables
Genes (1237): FCRLB, SFTPD, ETNK1, NCKIPSD, GADD45A, P2RY6, CCNF, MAP3K6, STAT4, GGA2, ANKRD42, SLC9A5, APOL2, FAM124B, PSME4, FBXO34, EFCAB12, KIF19, LZIC, ARTN, ZSCAN18, B4GALT4, WNT9B, TBC1D7, JMY, PIP5K1A, PRPF19, TEX9, SYTL1, MRPL10, FAM110C, BATF2, CILP2, ZNF772, MISP, CIART, KCNS3, ZIC1, MUC1, PML, TPST1, DIRAS3, GPR6, CDH18, CKAP2, NDUFAF8, CCDC3, ZNF189, ID2, DUSP26, SYNPR, GYPA, CNOT6L, OGA, MFHAS1, BIN2, COL5A3, INF2, GDF11, A2M, UBE2L6, KCNA5, ASPN, AIFM2, PROC, TNFRSF13C, HDHD3, FMO3, PEG10, ANXA11, EARS2, ACVR1B, PNLDC1, ITIH5, RPP14, STAT3, OSBP2, PNRC1, OXNAD1, DHX58, OSTN, SESN2, CNBP, POMGNT1, SIRAL2, DSTYK, DGKG, COL20A1, SYNDIG1, SRPK1, SLC25A13, EPHA8, SBNO2, ARHGAP39, TPX2, PRKAB1, RC3H2, FAM117A, ADAM32, PLEKHA1, CA2, HECTD3, ARL4D, GTF2IRD1, RGL2, BRD3, SESN1, WIPF3, NEU4, BRD8, GADD45B, EPB41, MPP3, CALML4, WDR19, TSC22D1, CABCOCO1, DPH1, BSPRY, OR2T8, CXCL5, POLR1E, SUCNR1, GPR183, IRF1, PIAS3, SIX4, MMD2, TNFSF13B, PLAAT4, TRIM25, EBF1, TMEM223, MTHFD2, A4GALT, GLCE, EXOSC2, MR1, FOSL1, SEMA3G, DDX19B, GNPDA2, CDC42EP3, CDKL1, PCDH17, CIB2, DCUN1D2, GMNC, DENND11, GASK1B, PGM5, SLC25A38, NEUROD6, MAN2A1, ANLN, ADAM10, LTB4R, STIMATE-MUSTN1, ZNF304, ASIC1, TVP23C-CDRT4, CMPK2, GMPR, KCNN4, PYGB, RTCB, PLEKHA3, SEMA5A, CACNA1H, CNST, SAMTOR, SPN, PDE6C, ADGRE2, SBK1, CACNG6, POLR2C, SACK1D, RDM1, LIPH, ZNF550, TMEM238L, SPAG4, CYP51A1, RCN3, LRRN1, TEAD4, LVRN, ALOX12B, HIGD1B, OSMR, TLE6, KIF11, RASL11B, MNS1, GAN, TMEM97, ARL4A, YBX3, PLEKHA4, P2RY13, ELFN1, CRH, COL16A1, MICB, CCDC59, FAM47E, GALNT5, ANKRD35, MCM6, HILPDA, VCP, DCAF7, C2orf81, NHLRC1, OSCAR, TEDDM1, PRSS50, PSME2, ZNF292, CLCN3, SLC40A1, OTOS, TMEM52B, POLR3B, LRMDA, FAM194C, TSPAN2, ALPL, NAGS, B3GNT4, TNFSF9, TM7SF3, SDCBP2, ADAMTS2, SNRPA1, NETO2, KCNIP3, NOD1, SELENOP, CCNY, USP6NL, HGF, MCM7, WNK4, CARNMT1, GSTM4, MTNR1A, GPR149, ZC3H6, LRIT2, FOXO3, TNS3, NUCB1, TNFRSF6B, TUT1, CCDC32, COQ8A, UST, PXDC1, SPMIP8, CENPC, ADNP2, LRP5, ST6GALNAC2, TXK, PARD6A, IP6K2, ANGPTL4, GPATCH8, YTHDF1, SOX4, ADIRF, ZDBF2, ZNF263, KLHL36, SLC26A11, MMP2, ALKBH5, AGPAT2, OSBPL3, CISH, LRTM3, MT1M, ZNF713, ICAM1, PLA2G5, LRRC23, ELP2, MYCT1, ZFAND1, BRF2, BBC3, MTSS2, SDS, RPS6KA5, YARS1, WDPCP, MOCS3, POLR1D, GTF2E2, PPIL4, TRAK2, XRN1, ZNF483, COL10A1, RPS6KC1, HAP1, SPTAN1, ZNF568, KLRC4-KLRK1, NCK2, WDR25, GIMAP8, WASHC5, RBM15, PPAT, TENT4B, ZNF654, RCSD1, MACROH2A1, ZNF460, PDLIM4, SPRY4, LPL, STIMATE, ZNF510, ARC, DCP1A, CCDC38, GLTP, AZI2, CREB3L4, PAQR8, SDHAF1, SETDB2, MAFK, ARHGEF2, HSF2, PHLPP1, LYPD1, H2BC15, GPR17, ZBTB16, SMCR8, HCN3, LXN, JAK2, CRHBP, IMMP2L, NPHP1, TIAM2, FBXO17, CDH3, MICOS10, EVA1C, STC1, TAP1, ZNF441, RCL1, TEKT1, HMGB2, SPAG5, TRAF5, SC5D, SEMA3F, KAT7, FSCN1, NECTIN1, MOCOS, DAW1, MFGE8, BCHE, CLASP2, FOLR2, APOL6, CEBPD, TMEM61, LGI4, F3, LDLRAD4, FGD3, DNAJC24, PDK1, MKRN2, SALL3, MDK, HELLS, DSE, ADAMTS9, ZBTB43, ZSCAN12, NOA1, GCHFR, PDE6H, IFNLR1, CCNB1IP1, DPYSL5, SMAD1, FILIP1L, SHISA5, ALCAM, HSPB8, RAB24, RAG1, CHD6, UCKL1, ZNF791, ASAP2, ATXN3, H1-10, ARAP2, ZNF395, EPHB2, DIO3, TRIM21, HEG1, SQLE, ADPRHL1, OXTR, TEAD3, SYNJ2, DNAJB5, RSAD2, MED21, ALB, ST8SIA2, RET, KLHL7, ZNF7, CCDC175, SMCO4, TBCCD1, GDF5, CEBPB, GPR155, EIF3D, NFIL3, ESYT3, CRISPLD1, BCL2L10, FADS3, MYH7, FABP5, NAA35, LSM6, SFRP5, DENND4A, IFFO2, SYT10, TSEN34, ENPP6, ZNF831, UBC, AKAP8L, LAMA5, TNP1, KCNK1, NKX2-2, PODNL1, UCK2, CARTPT, RLF, RGSL1, EPM2A, PALM3, NCOA1, ZNF821, CSKMT, SLC5A10, ARHGEF40, COQ8B, ERMAP, ITGB5, SLC9D1, H2AC15, FNIP2, ANGPTL2, NDC1, MAPK3, PDCD2, HIP1, TCAF2, PLCG2, IFFO1, GAL3ST4, ETV6, COL4A1, CD84, TNFRSF11B, IGFLR1, AOAH, TADA2B, SPATA4, SIRT3, BABAM2, CFI, DNMT1, ALDH1A1, EVI2A, SPATA17, SMTNL1, ZNF584, TM7SF2, TRAF3IP2, ETV1, CYP4F11, CPED1, ZBTB12, BCO1, PCBP3, NOS1AP, FKBP5, OPRM1, MED9, TOM1, DCAF4L1, ACVR1, ROBO3, ETV7, ZC3HC1, CD244, FAHD2B, FPR1, FLII, TYMP, NR4A1, TOR1B, ITPRIPL1, UGT8, STAT1, SPATA6L, VASH2, MAP3K1, CD163, PRKRIP1, SCAND3, PRC1, CX3CL1, ZNF470, RADIL, MEIS3, ETV4, FAM111A, ZIK1, TNIP2, DNTTIP1, IGFL4, GNA14, USP12, SULF2, SQOR, SLC39A14, GALNT16, KIAA0040, MIDEAS, VASN, FBXL8, CDK5RAP1, MTMR10, PDHB, ACSL5, RANBP17, TMEM158, GPR27, MRC2, CORO1A, MC4R, GNG7, FERMT1, GID8, ITIH2, PIM1, C1R, NGB, PLAGL2, MTMR11, ZNF442, ARHGAP27, TTPAL, MSS51, SMG1, C5orf34, TLCD4, RGL1, BDNF, RPAIN, GRAMD4, PPARG, IL1R1, RAMAC, ISY1-RAB43, CBARP, CAMLG, GOPC, GDF10, PTX3, TRIM27, TOX, C15orf40, YPEL5, GET4, CCNO, PHF20L1, SPC24, MAPK14, ALKBH2, SLC35F2, IVNS1ABP, FSTL1, CX3CR1, GRAMD2A, HRH3, ANXA7, MMP17, SLU7, DYM, OPA3, TMEM184B, RCBTB2, MGST1, RNF4, KLF10, NR4A3, ZFP14, NXPH3, SYT12, C12orf42, RALA, HELZ2, DUSP1, ERGIC2, NCOR2, SLC8B1, NOB1, GLRX, ZNF254, FANCI, SELENOM, SEMA4B, USP20, NPW, MACROD1, TULP2, RAI14, ITPKC, TRAF3, TSTD2, OLFML3, ACER3, SMG8, FBXO21, AOC2, H3C10, PRB2, MYLK2, NUDT6, MSANTD3-TMEFF1, NR4A2, NTHL1, PPP1R3B, CEBPG, RAB25, TNFRSF1A, SNRNP27, SLC5A8, NAMPT, EGFL8, DAPK1, FAHD2A, TNFRSF18, MACO1, DNAI7, THAP10, ABCG2, DENND2D, FMNL1, TNXB, PHF20, SPNS3, INTS13, PARD6G, SCUBE1, BLVRA, PSRC1, PLIN2, C1S, TUBB6, MAF, THAP4, MAP2K3, L2HGDH, ZRANB3, IFITM2, DNAH6, THYN1, HTR5A, TICAM1, PDGFRA, CHD4, POLE2, TAL1, GRM5, GPATCH2, PARM1, DTX4, STK32B, FGF2, EGR2, LIMA1, PMAIP1, SLC44A3, SST, SH3RF1, FDXACB1, ZFYVE19, GOLGA6L4, DCT, HES7, CNN3, NR1D1, PM20D2, ANKRD44, CDH11, GADD45G, CCND1, SGSH, TMEM243, IFNA21, CA13, TMC2, SMIM18, SYNM, TSPAN33, JADE1, ASPA, TEC, NIPSNAP3B, CHAF1B, H2AC25, SND1, ARID5A, UBTF, CCDC28A, RPSA2, GRAP, ALOXE3, CDYL2, KCTD19, LY6K, PDRG1, LTC4S, EPM2AIP1, RAB11FIP1, OVGP1, RAB15, MT1A, CA7, RWDD2A, FAM117B, ASAP3, GASK1A, DESI1, TPST2, TMEM121B, MPZL2, SPATA2L, CREB1, SPAAR, LRRC57, HNMT, DHDDS, PLD5, ZMAT5, ATAD2, LYPLA1, N4BP2L1, SLC46A3, C11orf96, KRT5, TBC1D30, CLSPN, SLC25A21, C1QTNF7, ZNF433, RPL4, TIMM29, RSBN1, CD93, HPSE2, R3HDM2, IFITM3, P3H4, MORC1, TAP2, EGR4, PARP9, TNFAIP1, ZNF160, SLC12A2, B4GALT2, KLHDC9, GAS2L3, PPP1CA, RGS17, DUSP6, TMEM167B, ARHGEF28, RNF133, HERC6, ZNF746, PHTF2, CFAP43, STAP2, SPATA2, MYO9A, MAGI3, MYBPHL, KLHL38, BTG1, CTXN3, CLEC14A, SOD2, PIAS1, HR, RASEF, KIF5C, MDGA1, FLRT1, ZC3HAV1, ACYP2, TMEM248, SCD, FERMT3, RERE, HLF, RBBP5, MUSTN1, SLC27A3, PRSS23, DAAM1, TMEM229A, ABTB2, BLNK, GLRA1, SNX25, ZNF641, ITGAX, NLRC5, HPGDS, RASD1, GPD1, PTPRE, ARRDC3, AHCTF1, DIS3, DPP3, STRN, HSD3B7, SLCO4A1, UPP1, CDKN1A, SCNN1G, XYLT1, SYNJ2BP, GPR150, PDE9A, KNTC1, EIF1AD, CHI3L1, CLIP1, CDC16, ENTREP1, GHR, S100A6, ZBTB8A, EPHB3, LRRC3, CHIC2, VIPAS39, BST2, CITED4, GGNBP2, FAM161B, ETV5, FLI1, H2BC13, DSC2, MYO1G, IL18R1, LETMD1, ING1, SERPING1, SELPLG, FBXO16, LILRA4, NOL3, C1RL, ZNF582, VASH1, DCLRE1A, EMCN, DNAJC13, RRM1, TNFSF10, PTPN9, PLK4, BRIP1, CASP10, C19orf73, IL4R, PRR13, SUSD3, TRIB2, IL17RE, CASP7, NR1I2, DEPP1, C1orf87, MYD88, PYGL, HCRTR1, TEX261, SRCIN1, KLHDC7B, CDK20, FBXO40, XKR9, LETM2, PRSS8, LPIN1, DCP1B, SOCS5, VDR, NCKAP5, SUPT7L, ADRA1D, DUSP4, TMEFF1, DEPDC7, CTDSPL2, NCOA5, OLR1, RFC2, KCNH6, SEPHS2, CACNG4, WSCD1, EGR3, FEM1C, LUM, RIOK2, KIF21B, PAPSS2, ZNF317, DGKE, N4BP2, CCDC85A, NLRP1, MAP3K21, SNX31, ZFYVE28, PLD4, NOL4L, PDGFB, TCTN1, IGFBP1, PRDM12, H2AZ1, ZYX, CALY, LRRD1, GFPT2, MAP2K5, MARVELD1, TRIM69, MED6, C1orf94, ISM2, TMEM86A, DMKN, PAPOLB, CFAP54, PBX4, GSDME, ALDH1L2, SPPL2C, ADM, STEAP1, CP, TMEM41A, WNT8B, JAK3, GPR39, CRY2, C17orf58, SEC24A, KDM1A, ZNF521, HEXIM1, OPRK1, MX1, MYH1, GPR3, SART3, SMC1B, RAE1, GBP1, NUP50, GRPEL2, EPS15L1, ESRP2, DUSP11, CASZ1, VAT1L, RASA2, GPN2, SLBP, ADGRB1, MED19, LTA4H, SERPINB1, GALNT7, PROS1, WBP2, ZNF682, PTGER1, TIFA, APLF, PIK3R5, EPHA2, STRADA, PLPPR1, NLRP14, PHC3, RGS5, CD14, PTK2B, PKIA, AGFG2, CORIN, WDFY4, TK2, TRNP1, ZNF579, PTTG1, ZNF805, IMPA1, UTRN, CFAP90, POU3F2, PSAP, CIRSR, ERVMER34-1, TLR2, LRRC8C, RIPK1, FIGN, METTL8, KIF2C, BCAS4, LMNB1, TRIP10, LY6H, POLL, HOMER1, LYPD5, EEF2K, ALOX15B, ZNF623, ACY3, KLLN, ARID5B, GLIS3, ST6GAL1, DHRS2, C5AR2, EPN2, DNAI3, TMEM242, CEP57, POU3F3, ZNF354A, PLA2G4D, GPR151, FBXO30, SNX22, SLC30A7, WTAP, GRM3, IFITM1, CPNE8, PHOSPHO2, COL15A1, HS3ST3B1, LRIF1, MC1R, P4HA2, NXNL1, LIN7A, DAGLB, TUFT1, STRC, URGCP, DGAT2, PPM1J, CD36, EAPP, OXCT2, SHC4, DTX3L, ZNF331, LNX2, ERICH3, VGF, QPCT, MVD, SEL1L3, FZD4, PPM1K, FAM47E-STBD1, CCT8, ROR2, ADARB2, ZNF12, DZIP1, THUMPD2, SLITRK6, CATSPERE, PDZRN3, GNB2, EDN1, TMBIM1, ZNF264, NISCH, TBKBP1, MYOM1, STEAP4, PTDSS1, TMEM161B, EDN3, ADRA1B, SOSTDC1, GSTM3, DENND4C, DCP2, PDPN, ITGA2B, PLSCR1, HSF4, ROM1, LINGO1, SF3B3, PRKAB2, ZNF724, LIMK2, TRIM7, MLXIPL, ZNF256, ARID3B, CDCP1, MINPP1, HMCES, AVPI1, TFDP1, COL9A1, THTPA, DNAI1, P2RY12, CHD2, LPAR5, INPP5D, DCBLD1, SCN9A, CCDC171, FSTL3, MCRIP1, TMEM212, KDF1, WDR54, MPEG1, SPRED1, TRPC4, TENT5B, NCAPG, RRN3, SLC7A2, SLC35B2, RERGL, CTH, AIRIM, LPAR6, FAM161A, STX4, CFAP298, CKAP4, KLHL5, MT1X, RC3H1, ENTPD1, CNTNAP3, DSN1, EGR1, RHBDL3, BCL2L13, VIT, EID2B, SYBU, YPEL4, USH2A, VANGL1, PTPN2, KCNJ10, DDX24, TMEM74B, EPDR1, RAB20, NOP58, NIM1K, ALDH1L1, BRD7, DKK3, NEXN, WNT7A, TMOD1, CCDC152, ELL3, GIMAP7, C2CD2, KPNA5, TMEM68, AKAP12, NFKBIL1, CXCL12, LBH, NAALAD2, MYRIP

Column: 41380_2022_1768_MOESM2_ESM.xlsx-Supplementary_Table_9-Unnamed_1
Caption: coordination of REs, we systematically measured interindividual correlation between nearby chromatin peaks. We identified **1**  Supplementary tables
Genes (924): QDPR, AATF, PIM3, DIPK2A, CILK1, ZNF501, FREM2, RABGEF1, STMN4, COL10A1, CROCC, CBR1, NFATC1, C17orf67, FGD4, RPP14, EEF2K, TXNL4B, KRABD1, NEK2, CAPN9, PARD3B, PREX2, KLRC3, C10orf67, SNX29, ADAMTSL2, FAM86B1, ANKRD40, PRKCD, NIPAL3, SLC2A12, FZD7, COLEC11, SEMA6D, KCNJ2, EHD4, PLRG1, ABLIM3, BCL2L15, NRP1, CCDC169-SOHLH2, L3MBTL4, BORCS7, PHC2, CRLF3, ABCA10, MACROH2A2, THBS4, TRIM35, PSPH, SLC5A4, DDX11, ADRA2B, FIGN, LRIG3, OR2M5, LRRC37A, TST, UPK3BL1, ATP6V1E1, TMEM14C, PRKAR2B, LTBP1, PCDH17, MRPL48, SLC27A1, KCTD7, SNORC, HLA-DPB1, SLC27A6, SGTB, TNIP2, RASAL1, TNFRSF17, LMBRD1, POLR2J3, ERMP1, PDCD4, CHD1L, WDSUB1, PDIK1L, MVD, LPIN2, B3GAT1, RRP7A, NIP7, SMAD9, SLC17A6, ZNF98, DLL1, TGFB3, PSCA, AEBP1, TSPAN9, ERICH1, ANGPTL7, PLIN3, THBS2, AMDHD2, KLRK1, TMEM171, FAM221A, TLK2, SETD4, WIPF1, ZNF680, DAAM1, HBS1L, NOX4, CENPK, AP1G1, BDH2, ADGRL3, TVP23C, NPY2R, ZNF429, SH3PXD2B, CORO7-PAM16, RCBTB1, KCNE4, RNASEH2B, TXN, GALK1, XXYLT1, METTL21A, ZNG1E, BRINP1, THSD1, RELCH, LRRC37A3, SLC6A15, OXTR, PDPR, EHD3, CLCNKB, MCF2L, MRPS30, NDUFA10, YJU2, FBXO32, RIC8A, PTPN13, VSTM2A, NPRL3, BMAL1, DHFR, EMP2, KLRC2, LAPTM4B, WNT2B, CAST, ANKRD18B, DAP3, SLC5A11, CCDC122, KLRC4-KLRK1, IQCJ, TCF12, SYT15, LRRC71, CHRFAM7A, MRPL21, OR2L5, DISC1, CAB39L, MYO1D, GSTT2, TTC23, TTLL5, RCBTB2, BSCL2, CXADR, ACSL1, PRELID2, NOTO, ANAPC13, ATP6V0E2, RFLNB, MYOM2, ZNF676, FADS1, SERHL2, BTBD3, DENND5B, THNSL1, VMA22, SYT14, DMRT2, OR7A5, NMD3, TULP3, CDAN1, TSTD1, AIRIM, OR2AK2, EPB41L2, HIBADH, MICU1, KIF13B, MYBPC1, CNTNAP4, MUC20, RASL12, ATG10, C1RL, ROR1, GINS4, TAS2R43, LAMA2, LDLRAD3, CSDC2, CALCOCO2, STX3, PACSIN2, ASNSD1, EEFSEC, TMEM26, FRMD6, ASB5, RASGEF1B, DDIT4, XRCC1, LRRC1, ATP10B, CPXM2, VAV2, ITPR2, FMO4, AS3MT, USP17L2, TMEM98, DCUN1D2, ADCY3, PWP2, RASA4B, KCNS3, GSTM1, SDSL, EFCC1, EFCAB11, CYB561, RBP7, COX6B1, DACT2, DIPK1C, AMACR, GNLY, PDCD6, OR2L2, HS2ST1, POLR1A, ARSI, WHRN, RIOX2, IGHMBP2, DCC, ASTN2, FAM234B, ZC3H13, GASK1A, A2ML1, KIF25, DRC8, PLA2G4C, INSR, SF3A1, SORCS2, EIF4E, HELB, GOLGA7, ATG3, RNASEH2A, RASA4, BCL9, ST6GALNAC3, CHURC1-FNTB, AK3, CNTNAP3B, ACSM6, RPH3AL, THNSL2, RSAD1, ADGRV1, CHURC1, CHL1, SGCD, HPR, SLFN5, AGMAT, HFM1, FAM86B2, SNX7, CENPP, PIBF1, ULBP2, SEC31A, PPFIA2, SLX1B, NDRG1, TRMT10B, PPFIBP1, TCIM, HYCC1, PLEKHG1, SLC7A5, NID2, TMEM131L, ITGA2, AZGP1, CABCOCO1, WBP2NL, SWAP70, TPBG, ZGLP1, CCDC174, FXYD6-FXYD2, KAT2B, LAP3, NBPF14, ZFYVE16, IFI16, AMZ1, ZNF91, ALS2CL, STAM2, HNRNPA1L2, GTF2H2C, PAX8, GPD1L, ABCD4, TTN, CDKL1, TYW1, TRIM16, PKP4, SHB, CYP4F12, BMPER, NPIPB5, DDX59, CHRM5, NT5E, TNNI3K, DCHS2, WWC2, YBEY, TFB1M, DRC9, PPFIBP2, KCNA5, BBS9, TSPAN11, RHOBTB1, TNFAIP6, TYW3, HES6, FARP2, ASL, CABIN1, DMBT1, EIPR1, PLEKHH2, SLC25A32, SOAT1, ZNF415, NBPF12, MATN1, FAS, TMED8, SDHAF4, MICALL2, GSDME, ZNF697, COL9A2, ADAM12, DNTTIP2, DUOX1, ZNG1F, RPL13, RUMY4, POPDC1, IL9, SHC2, PCDHB5, KCNMB4, KANK1, ULBP1, FAT1, TNXB, BHLHA15, PYROXD1, CCDC8, LRRC8A, MKRN2, RUNX2, OR2M3, ZNF311, RIN2, ERC1, LRRC2, MOB3B, TIAM1, GTF2H2, CDH23, SLC35D2, LMOD1, NGFR, RANBP17, GLIPR2, PSMF1, ZBTB32, DHX38, MPST, AGPAT4, FCHSD2, OTUD7A, ZNF347, UPK3B, FBXO7, NOMO2, TMEM178A, PLEKHG5, CCDC144A, PLXDC1, SH2D5, OR2L3, ZSCAN31, HLA-DRB5, PFKL, TOM1L2, RAB6C, POGLUT3, INSYN2B, NKAIN2, CDC42SE2, CA2, PLD5, CHD7, WASHC4, TBC1D3F, ZNF354C, BCHE, ROBO1, BIRC3, TNFRSF19, IGFBP7, ANXA11, ZNF610, SLC13A3, MCFD2, SDHA, CPO, WDR6, SURF1, CHST6, LIMD1, ASPN, KIAA0930, PRAG1, RPL8, FSBP, TAS2R14, ZZEF1, KLRG2, SPOCK3, EXOC2, OR2M4, DHCR24, ANXA4, CYP2C8, BBS10, CMIP, SETD9, SLC36A1, NHLH2, MS4A14, GALNT12, ANKRD36, SANBR, APBB2, TMPRSS5, AIF1L, TRMT61A, TTLL4, CD55, LACC1, ANKRD18A, PHLPP2, FAM167A, VAPA, PSMG1, EIF3I, HEY2, TAX1BP3, NCKIPSD, WLS, SLC25A48, ASB2, PSAPL1, DNAH9, TPM2, PI16, LMF1, MYO6, NBR1, CKMT2, FTCD, ZNF100, CRCP, TSGA13, INIP, PLD1, KAT6B, SIDT2, SPATA6, MYH15, AMZ2, RPS6KA1, DIO2, GLDC, GSTM3, GRIN2A, TNKS, BMP7, BRD9, USH1C, PRRX1, TMIE, PREP, GALNT7, GPRIN2, ZNF578, ZNF506, PKD1L1, PHACTR4, RNF169, WDR49, ARHGAP22, RNF217, MXRA7, PI4K2B, CCDC88C, SESTD1, VSTM2B, NMUR2, TOGARAM2, DEMA1, NPAP1, EYA4, NBPF1, FLNB, CH25H, LRIG1, PLPP4, CCDC146, HS3ST5, GIGYF2, LLGL2, GAS2, BAP1, FAAH, FCGR2A, BIVM-ERCC5, CCDC90B, HOXD1, AMPD3, HSD17B4, ZHX2, NOS1, WDR59, MPZ, KIF20B, ARFGEF2, NUTM2A, NAPG, ROPN1B, KYAT1, PSMD5, TYRP1, LNPK, BKGD, CLEC18B, TMEM100, DDT, PNMA8A, CAT, VSX1, COL18A1, ADAM10, CDH11, CYB5R3, HOGA1, MRPS10, PDE6B, ZKSCAN1, EBPL, ZNF83, YES1, USP48, NPIPB3, PHGDH, RERG, ERV3-1, IBTK, ADARB2, PM20D1, SHISA4, TVP23B, ZNF257, ISOC1, TKT, STX6, MON2, GALNT6, LCN15, PLXDC2, SLC6A6, PRSS37, DGCR6, CD82, FBXL7, C1QTNF7, PDXDC1, MFF, AFG2B, TESC, H6PD, FYB1, SNX16, PRPSAP2, MRPL18, LURAP1L, MC4R, SH3RF1, PCDHB13, SUPT5H, CPPED1, EPHX2, IPPK, ANKRD44, STEAP1B, CYBRD1, DHODH, ABTB2, DTHD1, GREB1L, TTLL11, SRSF7, JPH1, SLC6A12, ANO4, RWDD2B, OMA1, MEIS1, BDKRB2, DDHD1, SLC27A5, SPATC1L, VAPB, MTLN, CDH1, RAB3IP, DNAJC15, PDE11A, CR1, NKAIN1, DGKD, CYP4V2, CLTCL1, FRK, ZBED3, EPHA10, RNF39, APOD, DHX35, SAXO2, ZNF738, GRID2, ADA, SLC22A23, MTUS1, SVOPL, SSH2, PDE3A, GSTO2, ATP13A4, PLPPR1, HSF4, NEK1, ZNF496, MATN2, SRD5A3, STK31, NBPF15, POLR2J2, FAM131C, EML1, DPY19L2, RPS23, CYP4F3, SEC23B, CLIP4, LCLAT1, ETHE1, ZNF623, USP35, ZNF705G, ZNF488, PLEKHA7, FAM194C, ZNF160, ADAMTS14, PBX3, BICD2, ZNF273, ACP7, CYP7B1, ZNF728, FOXRED1, ARL17A, DCHS1, DGKH, ADAM19, OR2L13, CDKN2A, DSEL, ST6GAL2, TANC1, KLHL24, CCDC169, NUTM2D, TVP23C-CDRT4, PRKD3, DNER, TXNDC5, ZNF470, POLR1H, PDE4DIP, DYSF, CDKN2B, DOCK1, CPM, LY6H, BGLAP, ITPKB, POC1A, NUPR1, CFAP54, SLC46A1, SLC15A2, TBC1D2, TTC3, GSTT1, CCDC77, NIPA1, PIGQ, EFCAB6, ALG11, CR2, CRYBG3, PPP3R1, HHATL, ZDHHC11, SUPT20H, RECQL, LRRIQ3, TBC1D1, NAALAD2, RAET1G, DPF3, SP110, RHD, SNRNP40, CCDC6, PDZRN4, CDK6, LRP2, ZNF790, PDE5A, FAM47E, CRYL1, SLC22A5, USP31, PLEKHA2, OR2L8, XRRA1, IFNA2, KIF19, CRYZ, KIAA1755, SVEP1, ZDHHC11B, NPTXR, GNG13, GRPEL2, USP12, FCRLB, SLC60A1, MGAT4C, TMEM229A, COL16A1, IFRD1, PON2, NR1D2, SIGIRR, FPGT, CAV2, LSS, CDK5RAP2, HHIPL1, MPPED2, CORO7, STON1, AUH, PRKAB2, DOC2B, ITGB3, EFCAB5, FAM149A, ZNF208, CRIPT, VWA5B2, FXYD6, TRPV2, HEBP2, ADGRD1, DUS3L, FAM20B, DPYSL5, METTL21C, OR2T4, SPATA13, CDRT15, RCCD1, TMCC3, NUTM2E, KCNK10, FSCN1, FAN1, NGLY1, CDC5L, WFDC1, KANSL1, SOHLH2, RAD21, TTC4, FPGT-TNNI3K, SPINK9, SLC37A4, PCNX4, SLC28A2, GPRIN3, CRHBP, ZNF714, LIMS1, PDE9A, EPB41L1, RFPL2, ENPP4, DTX4, SHISA2, MGAM, ZNF502, ANXA8L1, RASEF, GREM1, TMEM45A, PGPEP1, PDE1C, ZNF727, CNDP1, GANC, H3-7, KLRC4, EIF2B2, TRMU, KPNA3, ARHGEF10, TRPM1, MAP3K7, ZSCAN29, DUOXA1, CEP63, LGR4, NAV2, NHERF1, PPARD, ABCA6, DENND11, LRRC3B, GPR161, PIEZO2, UVRAG, HOMEZ, KIAA1328, ACOT4, ATG4C, CALN1, S100A13, NMRAL1, USP6NL, MYO10, DRC11, ADAMTS18, DNAH1, ICOSLG, ZDHHC2, NECTIN3, FCGR3B, SPDYE2, ZNF99, ALDH8A1, FMO5, SH3BP5, H1-2, IL5, BEND6, PTPRH, PLXND1, PJA2, NUP58, NBPF20, HYDIN

Column: 41380_2022_1768_MOESM2_ESM.xlsx-Supplementary_Table_11-Unnamed_1
Caption: coordination of REs, we systematically measured interindividual correlation between nearby chromatin peaks. We identified **1**  Supplementary tables
Genes (776): LRRIQ4, ADCK1, CENPQ, RSPO1, THEM4, PAH, MON1B, NLRP4, ZNF14, CCDC163, MRPL21, FRK, LDHC, NSUN2, ELAC2, CLEC4A, CSDC2, CCDC32, GPSM2, ANXA4, MPI, MFF, ROPN1B, PLEKHS1, PRKG1, SNX4, POMGNT2, GSTT2B, CCDC25, TMEM260, LINS1, NOMO3, GCSAML, NARS2, NOL6, TESC, SPATA7, ZNF670, CRCP, RAD9A, SMTNL1, CIMIP6, LYPD8, GSTT2, TUBG2, MSH3, ZNF677, PUS10, TOP1MT, FSHB, AK8, PIK3C3, SLC25A32, SEC31A, LRMDA, CDC26, MAPK9, ROR1, CFAP210, EMC1, HOGA1, MEIOB, AGAP9, ATP6V0E2, ENDOG, HERC6, GAR1, PLA2G12A, SANBR, TTC4, TRPM3, YBEY, CDC7, ADK, RAET1G, IQCB1, DDT, RPS23, TSFM, OPN5, ACOT4, NAXE, TRPV2, PAX8, RPL9, ZNF322, EEF2K, DEMA1, METTL27, CIB2, UBXN6, ZNF257, MKKS, NME9, ADNP2, MAEL, ARHGAP25, SAAL1, HBS1L, NAALAD2, TELO2, NINJ1, ITGB3BP, MRPS27, LCA5L, ABCD4, PEPD, RGPD8, ANKRD42, LCN15, ABCC12, MED24, YEATS4, LURAP1L, SH3BGRL2, LIAS, POLI, TAS2R43, WIPF1, EBPL, WFIKKN1, LRRC37A, TPM2, NME1, PFKL, ATP10B, NOC3L, CPAP, FAM153A, CAST, MTIF3, SPINK2, PAAF1, UTP18, ARID3C, EPPK1, FOXE1, HLA-DRB5, RAB6C, GRWD1, OGFOD3, NUP42, FAM228B, ANKRD36, SIRPB1, DDX55, MCM3, CRYBG3, ZNF732, TXNL4B, DNAJC15, CTSO, ASAH2, GSTA1, VWA8, PPIL4, RIBC2, CENPK, KNG1, ACO1, NMRK1, GSTM4, CCDC7, SUMF2, ZNG1A, ZNF718, ANKRD65, ASAH2B, FAM194C, ZDHHC6, BSPRY, MASTL, PAXX, CNDP2, DPM2, FBXO48, MCFD2, EXOSC6, FARP2, VN1R1, TXNL1, CFAP61, SNX19, RAD51C, RSPO2, MIDN, HNF4A, ZNF880, POMC, HAUS1, MRTO4, ZC3HAV1L, CCNO, YJU2, BHMT, SYCE3, AMH, RITA1, HYI, PITRM1, SLC25A12, DSC1, ANXA5, AKAP3, METTL25, TMEM50A, ZNF573, TEX29, AGAP4, MRPL48, SLC9A3, SNX16, AKR1C2, ARL17B, VILL, ZNF100, NPY2R, CRLF3, NR2C2, TNKS2, LCN12, PWP2, EARS2, TEX55, YY1AP1, FAM221A, ZNF117, ASNSD1, LDAH, TRIM63, TC2N, ADI1, ZBED11, POC1B, STAP2, EYA4, MDH1B, OR14I1, GSTM5, C18orf54, FAM227A, RPUSD3, CASQ1, DPYSL4, GNMT, PRPH2, BKGD, GSTM3, LAMC2, VCPKMT, SLC26A8, PHACTR4, CCDC125, PPM1M, ZNF484, GNG10, GSTT1, OMA1, RNF39, RNASEH2B, KRI1, BLTP3A, PRKCD, MAPK13, CHCHD2, RAB3D, KBTBD12, GHR, PDCD5, DDX11, SMKR1, MTARC2, NRG4, HPR, HMGB1, CD6, PGAM1, THNSL2, ATP9B, CCDC169-SOHLH2, ARMH1, ELP3, PLRG1, ZNF425, RLBP1, NOM1, IFT46, MESD, SMCO3, AQP7, FAHD1, TMEM220, PCNX4, TPM1, ERO1B, ADAMTS20, SLC25A27, PTGR1, FAS, ALDH3A1, TNNI3K, RPA2, HRH3, TOPAZ1, GUCA1B, CCDC169, CYB561, GATC, SRSF12, ZNF559, KRT83, ZNF266, PSMB2, AXDND1, NT5E, KRABD2, LIAT1, TARS2, DHX35, IMMT, DNAJB7, SNORC, NCKIPSD, CKAP2, SAXO2, ENTPD3, CLEC2A, TTC38, NDUFB3, SDHA, POLR2M, STEAP1, UFSP2, CCDC90B, KRT81, GSTP1, LRRC1, EXT2, POLR1D, ZNF772, LCLAT1, TMEM17, ALDH8A1, CYB5A, WDR97, CBR3, AMY2B, GSTM2, RESP18, LCN1, ABCA8, SUPT3H, ZSWIM7, MAPDA, SLX1B, RPL34, AKR1E2, RWDD2B, XRRA1, ATP6V1E2, RBSN, DCT, FTSJ3, BCAT1, RPS27L, COQ5, GSAP, SLC27A6, LEKR1, NUTM2B, PPP1R9A, NUP88, FTCD, TCTN2, SCGB3A1, HLA-DRB1, AIFM2, NMRAL1, CRHR1, AGL, SYT10, PRKD2, MYO15A, ICAM3, OBP2A, TFB1M, GTF2H1, ZNF141, GNRHR, WFDC3, CFHR4, CDKL2, SPATA20, MAPK12, ANKRD30BL, ITPA, PADI4, ULK4, HORMAD1, AMPD3, TXNDC9, PKD1L1, TTC32, SLC38A8, SHPK, ME3, MTRR, SETD4, TAMM41, DSCC1, NTPCR, OXGR1, VAPB, GNA15, CNKSR1, ST6GALNAC2, H4C6, APOBEC3G, MRPL35, ACTR2, PACRG, IMPG2, LY6G5C, PSMD1, ZNF320, TRAF1, SETD9, PRPSAP2, ERV3-1, HLA-DQB2, CENPP, CYP24A1, NSA2, ZNF800, HEMK2, SPARCL1, PI4K2B, GPX1, BATF3, SLC39A4, ANO7, MCHR2, AASDH, PNPLA2, RIOX2, SURF1, ERAP2, VRK3, FIGNL1, WDR11, BAP1, SMC2, GPR108, ARMC10, GATB, FAM47E, TAS2R5, SPECC1L, KLHL24, PRSS37, SLC9D1, WDR31, TRPM1, EXO5, NPSR1, CBLN3, SLC25A41, CDHR1, SHCBP1, PPIE, TRMT61B, MOB3B, C12orf60, PDLIM4, ANKRD45, CEP295, ZSCAN23, ZNF407, TRAPPC4, CRYGA, F5, DRC8, EFCAB5, B4GALNT1, MED28, CWF19L1, RPL12, FHL2, OCEL1, SLC25A24, GPR179, ZNG1B, FAIM, EPCAM, PKDREJ, GOSR1, ZCCHC9, SLC9C2, LAMTOR3, SFTPA2, TTC27, AMACR, PEX6, IL17RC, TMBIM4, TGM3, CLXN, DNAJC25-GNG10, VIPR2, MYBPC2, EFHB, FBXO27, PGPEP1, HLA-A, AMFR, ACAP2, ASCC3, MGAM, FBXO7, KRR1, MED17, ARL16, KYAT3, CCDC171, ADAT1, APIP, KLRC2, EMB, ZWINT, NDUFS5, PPIL3, HDDC2, OR2L5, LRFN5, RPL29, NAAA, AS3MT, TMEM8B, RSPH10B2, FLG, KRT80, WNT3, PM20D1, KLRC1, CHURC1, TNFRSF17, TYW3, TIPIN, FOXRED2, SNAPC3, ZNF502, LYPD5, ACOT1, UPK1A, ATIC, CCZ1B, LARS2, STON1, GTF2H5, TMEM80, ZNF593, FAM184A, SEPTIN2, BORCS7, FRMPD2, ZNF816, IL10RB, TAS2R14, BBS9, TMPRSS11A, METTL24, FUOM, HLA-DQB1, LXN, CRYZ, FAM89A, PYROXD2, LRRC34, PTPRN2, F2RL1, TOGARAM2, TUFM, ERICH1, DRC2, TTF2, ARSK, SLF1, OR7D2, GLIPR1L2, MICU3, ATP6V0B, RSAD1, FKBP11, CFAP74, TDRD5, UBXN2B, DDX59, DBF4B, RPS26, STAM2, FAM177A1, ANKRD18B, TMPRSS11D, OSGEP, MXRA7, TEAD2, GPR161, MB, HSD17B12, IRAG1, DNAH14, DDX41, APRT, SLC5A7, NBPF3, TCF19, RFPL1, ZGRF1, RSPH3, PLG, FN3KRP, GFM2, ENTPD7, SIDT1, ZNF419, BCO2, ALDH16A1, POLE, KANSL1, BDH1, CYP4V2, CPSF1, STPG2, SOHLH2, KRABD5, SPATC1L, LRRC2, GOLGA6L4, FLT3, SLC12A1, SYCE1L, DDX51, SLC28A2, ACAD11, DIS3L, SRA1, ALLC, OPN4, IKBIP, UTP25, ANKRD27, KIF17, NAPRT, NPHP3, H3-3A, RBBP8NL, CASP8, MEI1, MUC5B, MUL1, STPG1, CCDC167, PIGQ, CNNM2, MZT2A, RRP15, EEFSEC, RSPH10B, BHLHA15, ORMDL1, NELFB, ESD, SEC23B, UROS, SRR, FPGT, PTS, PYROXD1, IGFBP7, IFT122, BMS1, TECTB, CABCOCO1, SIRAL2, HMGCLL1, RNASEL, SDHAF4, ZNF33B, KLK10, LRRC37A2, POMZP3, HFM1, MYSM1, CKMT1B, MYRFL, TMC5, SNAPC4, TNN, RFT1, ZCWPW1, SULT2B1, TRAPPC6B, QRSL1, LIPT1, ZP3, LY6K, CAPN9, VPS53, NOX4, EIF2AK1, DRC11, H1-3, FRA10AC1, PSG9, TNFSF9, BLOC1S6, GSTO2, ACTR8, IREB2, SCRG1, ZNF124, MRAP2, ADAMTS18, DHRS4, SRSF9, CPNE1, IFT38, KLB, MEI4, NUTM2E, PKP1, DDX42, MORN4, SLC6A15, RPL36AL, ACOT11, ATP2C2, HAUS5, GTF2A1L, SNAP29, WDR41, DHFR, CHRNA5, L3HYPDH, FPGT-TNNI3K, NUBPL, CCDC127, CHAF1A, WDR18, STMN4, C12orf43, SMIM8, LRPAP1, CYP26C1, RMI2, ALDH7A1, PARP3, DRAM2, WBP2NL, SIGLEC6, TBC1D8, TSPAN11, FCSK, MTRF1L, RPSA, ZNF577, MFSD8, H3C6, METTL18, UBE2L6, GSDMD, CENPV, FBXW12, RPS11, CLTCL1, SLC1A6

Column: 41380_2022_1768_MOESM2_ESM.xlsx-Supplementary_Table_14-Unnamed_2
Caption: coordination of REs, we systematically measured interindividual correlation between nearby chromatin peaks. We identified **1**  Supplementary tables
Genes (608): ANKRD18B, DPYSL5, EML1, TMEM100, MRPL21, TULP3, SWAP70, AUH, GNG13, PCNX4, AGMAT, EIF2B2, KLRG2, SEPTIN10, CCDC169, CDC42SE2, GALNT7, ARL17A, ULBP2, FAM20B, SLFN5, PRKCD, ABCD4, RAB6C, IGHMBP2, PSMD5, PCDH17, BMPER, ANKRD36, PKP4, SETD9, INSR, LCLAT1, PDE5A, MICU1, CYP4F12, NBR1, RASAL1, PPFIBP1, PSMG1, DHX38, BGLAP, OR7A5, ZDHHC11B, CEP63, FSCN1, PRELID2, KANSL1, SESTD1, ATG10, ZHX2, OMA1, PLPPR1, TTLL5, ASNSD1, TESC, ACP7, MTUS1, AK3, TMPRSS5, VSX1, PLA2G4C, SIGIRR, SNX16, ATP10B, GNLY, SNORC, C17orf67, PNMA8A, KIAA1755, YJU2, COL16A1, BHLHA15, NBPF1, ANKRD40, USP17L2, ENPP4, DRC8, PSAPL1, KCNS3, NKAIN2, KAT6B, C1QTNF7, EHD4, TMIE, ZSCAN29, KLRK1, ZDHHC11, RPL13, EFCAB5, PDE3A, CAST, AATF, GIGYF2, MPST, SMAD9, ZNF506, PPFIBP2, NAV2, DUOXA1, QDPR, ZNF680, RERG, VAPA, PIM3, ITPKB, MYBPC1, SHC2, SLC7A5, ZNF208, NFATC1, HFM1, CFAP54, ERC1, ACSL1, ATG3, SVEP1, KLRC3, KCNK10, SNRNP40, BICD2, CYP7B1, ROR1, ARHGEF10, DCHS1, EPB41L1, ADAM19, YBEY, SGTB, LRRC37A, AZGP1, CALN1, LMOD1, DRC9, FCRLB, KPNA3, SLC35D2, MRPS30, ANAPC13, HS3ST5, PDPR, TSTD1, FBXL7, HSD17B4, KCNA5, FCHSD2, DDX11, ZC3H13, CCDC88C, BBS10, TVP23C, ZNF501, GSTT1, SHISA4, CCDC77, DNAJC15, TAS2R14, ABLIM3, PKD1L1, TOM1L2, DCUN1D2, CHRM5, LRP2, PFKL, ZFYVE16, LMBRD1, ROPN1B, PON2, ZNF727, BIRC3, HEBP2, TYRP1, ZBTB32, ANXA4, TNFAIP6, MATN1, FAM149A, RPP14, TMEM131L, TCF12, CROCC, SYT15, GRIN2A, PDIK1L, PDZRN4, GSDME, ZNF429, STON1, RIOX2, PLRG1, PRKAB2, BKGD, TXNL4B, GLDC, CDKN2B, TAX1BP3, AMPD3, FAM194C, ADGRL3, ANXA8L1, VSTM2A, IFRD1, PHLPP2, EPHA10, FPGT, CCDC8, PIGQ, TTC4, ATG4C, FAM131C, PARD3B, SRD5A3, NUPR1, NECTIN3, KANK1, LRRC71, FAS, LRRC2, PSMF1, RNF169, FARP2, ZNF311, PDCD4, PPFIA2, TPM2, WBP2NL, FGD4, METTL21A, ZNF273, TFB1M, POLR2J2, S100A13, TST, KIF20B, UVRAG, HELB, TBC1D3F, SLX1B, SNX7, IL5, MPPED2, RCBTB1, TVP23C-CDRT4, ZDHHC2, WHRN, CORO7, NPRL3, SH2D5, NUTM2D, TRPV2, DTHD1, NDRG1, CNTNAP4, ACOT4, GAS2, RABGEF1, CYB561, GOLGA7, WDR6, COX6B1, SPINK9, VMA22, LURAP1L, FAM86B2, NHLH2, STMN4, PLD1, DEMA1, WDR49, SOAT1, XXYLT1, RPS23, SH3PXD2B, SLC27A5, COL18A1, MRPL48, SLC60A1, PI16, TMEM171, CDH1, PDE11A, DIPK1C, RIC8A, HYCC1, ATP6V1E1, RWDD2B, LCN15, RFPL2, SPOCK3, ZNF623, ZNF354C, BIVM-ERCC5, WASHC4, MYO6, ADAM12, CLCNKB, HHIPL1, TRIM16, EEFSEC, SF3A1, PLEKHG5, FPGT-TNNI3K, DHFR, RCBTB2, ITGA2, CDAN1, SSH2, POC1A, ASPN, FBXO32, WNT2B, RANBP17, CYP4V2, DGCR6, DNAH9, GSTO2, ZNF415, FAM86B1, TMEM229A, MTLN, C10orf67, FXYD6-FXYD2, NMRAL1, LDLRAD3, TIAM1, STEAP1B, KCNJ2, FLNB, ALDH8A1, NMUR2, TNFRSF17, ZNF496, MAP3K7, CRYZ, VWA5B2, CCDC90B, HNRNPA1L2, ABCA6, CHURC1, AGPAT4, NID2, SLC17A6, EEF2K, THNSL2, COL10A1, ZNF738, OR2M5, LRRC37A3, NOTO, CLEC18B, SLC27A6, RUNX2, AIRIM, USP12, CDKL1, PIBF1, WDR59, FMO4, SOHLH2, MCFD2, HLA-DRB5, RNF39, SLC5A4, SPATA6, LRRC8A, MVD, HOMEZ, CSDC2, STAM2, PHACTR4, THBS2, NAALAD2, ZNF160, GREM1, FCGR2A, ABCA10, EPB41L2, BMAL1, TYW1, PAX8, TMEM14C, NDUFA10, CCDC122, FAN1, JPH1, LRRIQ3, SERHL2, ZNF502, KIF13B, SLC22A5, PDE9A, DSEL, KIAA0930, TXN, AS3MT, APOD, TSGA13, XRCC1, MYO10, HLA-DPB1, IFI16, ZNF98, LRIG3, KRABD1, DDT, SETD4, DTX4, ADCY3, ADAMTSL2, BDKRB2, NT5E, PWP2, NCKIPSD, TXNDC5, TYW3, ACSM6, PRAG1, DISC1, SHB, PM20D1, PSPH, LRRC1, CRIPT, RECQL, ASL, LMF1, PLIN3, DACT2, OTUD7A, POLR1H, ANKRD18A, CR1, H3-7, CRYL1, CDK5RAP2, KYAT1, PDXDC1, FAT1, THNSL1, POLR1A, TRMU, TNIP2, DHX35, CRYBG3, CDH23, GSTT2, SANBR, DNTTIP2, ANKRD44, FZD7, CABCOCO1, ST6GAL2, OR2L13, TTC23, EMP2, FOXRED1, FAM167A, BTBD3, SLC25A32, HOXD1, MFF, EXOC2, HOGA1, MYOM2, HPR, RASGEF1B, SDHAF4, SPATA13, PRPSAP2, GALNT6, RNASEH2B, ZNF470, FAM221A, ANXA11, ULBP1, GANC, WDSUB1, CDRT15, CPPED1, SUPT5H, SDHA, HES6, DUS3L, RSAD1, B3GAT1, RHD, DOCK1, PPP3R1, KCTD7, TTLL4, CHST6, SP110, LRIG1, UPK3BL1, EHD3, CENPK, USP31, DDX59, PYROXD1, NOX4, RASA4, GINS4, GASK1A, DDHD1, ADAM10, SURF1, TMED8, AP1G1, MUC20, LNPK, RPL8, COLEC11, SLC36A1, CCDC174, CYBRD1, AFG2B, FTCD, DENND11, SLC28A2, FBXO7, DPY19L2, TKT, CDC5L, ALS2CL, TTC3, SAXO2, PREX2, MGAM, ADGRV1, CORO7-PAM16, ITPR2, ERICH1, AIF1L, TTN, DUOX1, CRLF3, CAV2, GALK1, CHURC1-FNTB, MATN2, GPD1L, FREM2, NKAIN1, LSS, PLXND1, ZNF99, SLC25A48, RPH3AL, TNKS, PRSS37, HBS1L, NBPF14, OXTR, TMEM98, BAP1, LAPTM4B, NPY2R, CAPN9, SNX29, BCL2L15, RNF217, TBC1D1, KCNE4, PDCD6, PRKAR2B, CPM, SH3RF1, TRPM1, GRID2, TVP23B, CXADR, L3MBTL4, ASB5, ANGPTL7, DIO2, CRCP, C1RL, PTPN13, DCHS2, TNFRSF19, VAPB, DGKD, POGLUT3, ZNF790, TOGARAM2, KIF19, ZNF676, CD82, APBB2, BEND6, OR2L2, RAET1G, HS2ST1, FRMD6, MON2, XRRA1, KIAA1328, DRC11, NPAP1, VAV2, ISOC1, ZNF728, METTL21C, CDKN2A, ZNG1F, BBS9, HIBADH, CENPP
